Paper: PMC7369658
Gene lists read by software from the paper's tables and supplementary files (Rummagene). Names were converted to human gene symbols, whatever the organism studied; row order is not kept.

Column: DM2020-8817652.nxml--Gene
Caption: and ∣Cor | >0.3 were adopted for screening MDG. Finally, 19 MDG were obtained (**Table 1**)  DNA methylation-driven genes in ccRCCC1orf116ALDOCNCKAP1LEVI2ACD2BATFCD96RAB25IL20RBTMEM173CTSZMASP1LAMA4LTASLC9B2FAM107ASLC5A12AL592211.LRMP
Genes (18): ALDOC BATF C1orf116 CD2 CD96 CTSZ EVI2A FAM107A IL20RB IRAG2 LAMA4 LTA MASP1 NCKAP1L RAB25 SLC5A12 SLC9B2 STING1
